Paper: PMC8420181
Gene lists read by software from the paper's tables and supplementary files (Rummagene). Names were converted to human gene symbols, whatever the organism studied; row order is not kept.

Column: MSB-17-e10426-s003.xlsx-Predicted_Kinases-CCl2
Caption: release of seven cytokines in the conditioned media from pooled PBMCs (Fig 2B, Dataset **EV1**)  Dataset EV1  Click here for additional data file
Genes (15): CSNK2A2, CLK1, MKNK2, ULK3, MAPK3, EPHA3, HASPIN, TNK2, HIPK1, MAP3K3, PTK2B, TEC, JAK1, CLK4, LRRK2

Column: MSB-17-e10426-s003.xlsx-Predicted_Kinases-1L1b
Caption: release of seven cytokines in the conditioned media from pooled PBMCs (Fig 2B, Dataset **EV1**)  Dataset EV1  Click here for additional data file
Genes (9): EPHA7, MKNK2, ROCK1, MAP3K2, ULK3, MKNK1, ITK, GSK3B, NLK

Column: MSB-17-e10426-s003.xlsx-Predicted_Kinases-IL6
Caption: release of seven cytokines in the conditioned media from pooled PBMCs (Fig 2B, Dataset **EV1**)  Dataset EV1  Click here for additional data file
Genes (11): MAPK9, LRRK2, EPHA7, CAMKK2, MAP3K3, SRMS, HIPK1, GSK3A, CSNK2A2, PTK2B, MAPK3

Column: MSB-17-e10426-s002.xlsx-qPCR_primers-Target_Gene
Caption: See Dataset **EV2**  Dataset EV2  Click here for additional data file
Genes (18): CXCL10, MAP3K3, TNF, MAP4K2, CAMKK2, EPHA7, IL10, STK17A, CCL7, CXCL8, MAPK12, GAPDH, CCL2, IRAK1, IL1B, JAK1, IL6, MAP3K8
